Paper: PMC6471772
Gene lists read by software from the paper's tables and supplementary files (Rummagene). Names were converted to human gene symbols, whatever the organism studied; row order is not kept.

Column: mmr-19-05-4297.nxml--LPN_vs_LPD
Caption: and calsequestrin 1 were upregulated while the CD180, FOS, LECT1 and IL1A were downregulated (**Table III**)  The representative differential genes in 12 weeks by Database for Annotation, Visualization and Integrated DiscoveryGenesCOL2A1IL1ACLEC3AFOSCD180COMPLECT1CALCRADIPOQ
Genes (10): ADIPOQ, CASQ1, CD180, CNMD, FOS, IL1A, IL6, MYL11, TLR7, TNNC1

Column: mmr-19-05-4297.nxml--LPD_vs_UTR
Genes (9): ADIPOQ, BMP7, CLEC3A, CNMD, COMP, EDNRB, LEPR, S100A9, SERPINE1

Column: mmr-19-05-4297.nxml--Unnamed_4
Genes (9): ADIPOQ, CALCR, CD180, CLEC3A, CNMD, COL2A1, COMP, FOS, IL1A
